Paper: PMC6035153
Gene lists read by software from the paper's tables and supplementary files (Rummagene). Names were converted to human gene symbols, whatever the organism studied; row order is not kept.

Column: 41375_2018_34_MOESM2_ESM.xlsx-Supplemental_Table_3-Unnamed_6
Caption: Supplemental Table 3
Genes (43): U2AF1, JAK2, JAK1, STAG2, ASXL2, BRAF, CSF3R, WT1, SF3B1, RUNX1, SF1, SMC1A, PHF6, EZH2, TP53, FLT3, KIT, KRAS, ASXL1, PTPRT, IDH1, IDH2, CBL, GATA1, DNMT3A, NPM1, TET2, SRSF2, CEBPA, BCORL1, PTPN11, NF1, BCOR, NRAS, KDM6A, GATA2, ZRSR2, RAD21, SMC3, ETV6, HNRNPK, CUX1, FBXW7

Column: 41375_2018_34_MOESM1_ESM.docx-1-ADA
Caption: cohort study investigating the prevalence, spectrum, and prognostic relevance of persisting pre-leukemic mutations in **1**  Supplemental Appendix
Genes (21): ETV6, CEBPA, DAXX, CDA, DCLK1, BRAF, FBXW7, ABCG2, BRINP3, DNMT3A, EZH2, CBL, CSF3R, BCOR, ASXL1, ABCB1, FLT3, BCORL1, CDKN2A, DCK, DIS3

Column: 41375_2018_34_MOESM1_ESM.docx-1-GATA1
Caption: cohort study investigating the prevalence, spectrum, and prognostic relevance of persisting pre-leukemic mutations in **1**  Supplemental Appendix
Genes (21): HNRNPK, NT5C2, IL7R, HRAS, KMT2A, JAK2, NPM1, MPL, IDH1, GATA3, PHF6, KIT, NOTCH1, IDH2, NRAS, KDM6A, JAK1, GATA2, JAK3, MYD88, KRAS

Column: 41375_2018_34_MOESM1_ESM.docx-1-PTEN
Caption: cohort study investigating the prevalence, spectrum, and prognostic relevance of persisting pre-leukemic mutations in **1**  Supplemental Appendix
Genes (20): SF1, SMC3, SMC1A, WT1, U2AF1, ZRSR2, RAD21, RUNX1, SETBP1, U2AF2, TET2, TP53, WAC, SF3A1, PTPN11, PTPRT, TERT, STAG2, SF3B1, SRSF2
